Paper: PMC8892029
Source: Rummagene, which extracts columns of genes from supplementary tables. Genes are given as human symbols even where the study used another organism, and not in the table's order.

Column: main.nxml--Target_protein
Caption: TBPACAT2HMGCS1HMGCRDHCR7SQLE
Genes (5): SQLE, ATP2A2, GAPDH, HMGCR, SREBF2

Column: main.nxml--Gene
Caption: TBPACAT2HMGCS1HMGCRDHCR7SQLE
Genes (6): TBP, DHCR7, SQLE, ACAT2, HMGCR, HMGCS1

Column: mmc1.xlsx-O-Oligomycin_A
Caption: Supplemental Data
Genes (487): ACAT2, CCNB1, MVD, OXTR, FERMT2, DEAF1, CCND1, CDK2, MEIS3, ALYREF, DUSP1, ANKRD27, HBEGF, TRIB3, SARS1, GHITM, SBF1, AKNA, SMTN, PHF13, LIMA1, PTTG1, PTPN21, SYBU, ETS1, PLXND1, APP, KAT2A, ARHGEF2, AJUBA, GMPPA, MLLT3, MRC2, FRMD6, TBC1D2B, STOM, ACOX2, GTSE1, CKAP2, UQCC5, RNF41, KLF4, TMEM255B, FADS2, GPT2, ID2, PXDC1, RGMB, FAR2, BIRC3, H6PD, AGAP1, DNASE2, HOXC6, TMEM41B, LRP5, EFR3A, PLXNA1, EPRS1, GMPPB, AKR1C2, HOXC9, POLR3E, NIPA1, DCLK2, TERF2, NFIL3, SENP5, RPL4, PRADC1, TMEM59L, NRGN, MXD1, TRIB1, KIF20B, LONP1, ATP10A, GOLGA8B, POLR2A, SESN2, GPRC5B, CENPC, CDCA3, PSRC1, NEDD9, QSOX1, TUBE1, TRIM56, SHMT2, TIPARP, FHL2, PCSK9, RAI14, GPCPD1, MKNK2, PEG10, BIRC5, CDCA7L, ETV5, HSPA5, SLC23A2, NUF2, KIF20A, PRNP, FAM107B, DGKH, RPL12, LACC1, H1-10, DPY19L1, SLC7A11, HACE1, CLCF1, KDM7A, SGMS2, TLK1, AMIGO2, MUS81, ERFE, NR2C2AP, ABTB2, U2AF2, LAMC1, KIFC1, VLDLR, MOCOS, SLC1A5, SLC7A5, MYO1D, ASS1, NGF, DUSP6, ID4, ZFAND5, CAMTA2, PSAP, SFN, EBP, UBASH3B, DDB2, HPCAL1, MAFG, NSDHL, SRXN1, PATL1, FDFT1, DTX2, GARS1, ZFP36L1, TICAM1, KLF13, BUB1, TMEM267, SLC25A6, KRT34, RFNG, ADCY6, CCDC137, SERTAD4, LARS1, SMAD6, PGM2L1, KLF11, PTPRM, NPAS2, NUAK1, PTPRK, TMEM43, SIAH2, CPNE7, AP1AR, MT1M, CLMB, STYK1, CTSB, SLC20A2, NEK2, MT1E, CLIP4, SLC41A1, CEBPB, SLC22A15, SCD, SLC3A2, CPXM2, WDR5B, EPHB3, H2AX, IGFBP4, ATOH8, STC2, GPC1, SH3RF1, TXNRD1, EXOSC6, CTDSPL, PGAP6, VDR, GREM1, MYO19, PSAT1, MAFF, RANBP1, SPATA20, TMT1A, STK24, INPP5E, PYGB, ACSL4, PACS2, CDH13, SLC31A1, SLC38A1, CDKN2C, CMTM4, NTF3, RCHY1, HERPUD1, TARS1, FDPS, HK2, RASSF3, CRELD2, RELB, PTX3, ZNRF3, VAT1L, EIF2S2, GCNT4, EIF4EBP1, LTBP2, FLNB, PLCD3, GRIPAP1, CXCL3, IARS1, BHLHE40, CNIH3, HLX, PPP1R2, ABLIM3, APOL6, INSIG1, LATS2, BAIAP2L1, HYOU1, PVR, TPBG, MXI1, SUV39H1, TOLLIP, NCAPD2, TUBB4B, SIVA1, NUPR1, KLF5, ALDH2, EBF1, SAC3D1, CXCL1, ATP9A, MSMO1, XPO5, MID1IP1, RRBP1, TBC1D8B, MCM5, LIG1, NNMT, LRRC4, LSM8, STK40, ITGA6, TGIF1, COL15A1, NIPAL3, TMEM14C, HMGCS1, MLEC, PMAIP1, GRAMD2B, ZNF25, MSC, SLC1A4, CELF2, CSTA, PLXNA2, TTC39C, LOXL2, TXN, COL6A3, NUMA1, MFHAS1, DKK1, AIFM2, YARS1, SLC39A7, PHF10, GOLGA8A, LY96, PLOD2, DBF4, FTL, SKIL, MEX3C, HIPK2, VASP, PIK3CD, NFE2L1, CDK2AP2, SSH1, ANP32E, RAPH1, SH3RF2, DDIT4, PFDN2, ITPR3, TUBB2B, TMTC1, PKD2, KCNG1, ERP29, CSPG4, TUBB3, HMGB3, MEGF6, ARL4D, PAWR, CENPE, LITAF, FASN, LRIG1, DKK3, TIMP1, TNFRSF11B, RHOD, CCN1, CPEB2, ASB1, NIBAN1, SGO2, GNG2, MMAB, SGK1, XYLT1, EPM2AIP1, CPT1B, ATF4, HMGCR, SLC30A1, CCDC34, TLE4, DUSP14, RBMX, TSPAN13, ITGA3, LRRC42, PREX1, SLC39A14, SCAMP4, SDF2L1, GDF15, POU2F2, KLF7, EIF2D, JPT1, COX6C, CEBPG, CTPS2, TSC22D3, SQLE, TSLIG1, AKR1C1, PDGFA, ENDOG, UNKL, UNC5B, CKS2, XBP1, TMED4, JDP2, MTA1, MORN4, WARS1, STAT5A, CDYL, NECAB3, BORCS6, ABCC1, TK1, SEL1L3, NARS1, TM6SF1, LY6K, USP53, AGTRAP, GDNF, MGAT5, FOXO3, TMEM204, FAM180A, SMC1A, PLK2, PDE7B, TM2D3, KIF4A, NCAPH2, GLRB, TTC17, C1orf198, CCDC9B, PPIF, GCLM, ADM2, USP25, TMEM97, SGPL1, MAP2K3, CAMKK1, MTHFD2, IER3, MYO1B, DGKI, GLB1, RPL13A, RSL24D1, UPP1, ANG, MOSPD2, SERPINE1, CSRNP1, ARL8A, IQCB1, STX16, RPS6KA2, ZFAND3, HMGN3, CDH2, NCK2, FTH1, COL16A1, MT2A, PPP2R5D, FADS3, NCOA7, NRM, AMFR, ASNS, ABCC3, BTF3L4, DBI, HOXB5, MTRES1, KIAA0232, OSCAR, NFE2L2, MAFK, GRPEL2, PLK3, LONRF1, ATP10D, CENPW, ISOC2, NDRG1, NTM, CXCL8, DHCR7, DLG1, TPX2, LARP6, OSMR, PSPH, ATAD1, ISOC1, SCHIP1, FLNC, PCK2, SSX2IP, IRX2, GMPR, MTHFD1L, CENPM, FBLIM1, ZNF469, PLK1, CGAS, KLF2

Column: mmc1.xlsx-O-Gene_symbol
Caption: Supplemental Data
Genes (485): TSLIG1, SLC39A14, INPP5E, DDIT4, APOL6, NUAK1, GPCPD1, SRXN1, KLF5, IQCB1, TMEM41B, BORCS6, ITPR3, MLLT3, MKNK2, ARL4D, ALYREF, PFDN2, COL6A3, LOXL2, NNMT, FOXO3, MEGF6, PSRC1, OSCAR, CRELD2, TMEM14C, HLX, DPY19L1, HMGCS1, HSPA5, LY6K, SSH1, XYLT1, MORN4, TRIB1, GMPPB, ACSL4, SH3RF2, SBF1, LARP6, HMGB3, HIPK2, NFE2L2, TLK1, GOLGA8B, NSDHL, ALDH2, ATF4, SLC22A15, STK40, MRC2, CEBPB, PGM2L1, SMTN, ERFE, HMGN3, H2AX, LRP5, GHITM, VAT1L, ZNF469, FERMT2, CENPE, CXCL8, TPX2, TXNRD1, SLC39A7, NCAPH2, PSPH, DLG1, TERF2, BAIAP2L1, NUF2, NIBAN1, SDF2L1, PAWR, TBC1D8B, EBP, BTF3L4, SH3RF1, PPIF, HOXB5, DGKH, MTRES1, CEBPG, AKR1C1, ATOH8, FLNC, IRX2, MT1E, TUBB3, FASN, HACE1, LTBP2, OXTR, PSAP, SEL1L3, PEG10, SLC30A1, CLIP4, STYK1, MXD1, PLK1, LARS1, DEAF1, ADCY6, PKD2, KLF11, SLC41A1, MMAB, AMFR, PPP1R2, SMAD6, CMTM4, GDF15, ITGA3, TMEM204, CLCF1, EBF1, CENPW, MVD, PCSK9, PIK3CD, ASB1, CENPM, ZFAND3, BHLHE40, NRM, USP53, PREX1, TMED4, STOM, DBI, ANP32E, CDKN2C, CGAS, MTA1, AKNA, CPEB2, SQLE, NEK2, CKS2, SKIL, EIF2S2, NFIL3, SESN2, SIAH2, MEX3C, VDR, APP, GPRC5B, PVR, FADS3, LRRC4, AGAP1, PHF10, ANKRD27, DNASE2, SMC1A, ISOC2, FBLIM1, COL16A1, MSMO1, LIMA1, ABTB2, GMPPA, TM6SF1, WARS1, LIG1, U2AF2, GMPR, CCND1, DUSP14, PGAP6, NEDD9, SFN, GCNT4, NR2C2AP, ETS1, CAMTA2, PTPRM, TMEM267, PDGFA, TIMP1, GRPEL2, TOLLIP, ISOC1, SHMT2, SUV39H1, ABCC1, FTH1, UBASH3B, PLK2, JDP2, LITAF, SLC1A5, MYO1B, CTDSPL, TPBG, LAMC1, PLXND1, KIF20A, MYO19, EIF4EBP1, HBEGF, TMEM59L, NUPR1, NFE2L1, TICAM1, KIF4A, NTM, BIRC3, SGK1, RHOD, DDB2, EXOSC6, CKAP2, DCLK2, IER3, RASSF3, RGMB, KIF20B, DUSP6, ADM2, MCM5, CDK2AP2, MYO1D, CTSB, SERTAD4, PMAIP1, TMTC1, AKR1C2, NCAPD2, TUBB2B, MUS81, QSOX1, XPO5, CDCA3, C1orf198, SLC31A1, MAFF, LY96, PTPN21, SLC7A5, MAP2K3, TUBB4B, FAM107B, SGO2, MOCOS, MXI1, HOXC9, H1-10, PLOD2, POU2F2, KLF4, MLEC, TNFRSF11B, NGF, CNIH3, TM2D3, TBC1D2B, TXN, CAMKK1, XBP1, NTF3, AJUBA, LONRF1, STAT5A, CPNE7, ATP10A, GDNF, SLC23A2, GRAMD2B, ACAT2, TK1, FLNB, CCDC9B, GOLGA8A, EFR3A, INSIG1, NIPAL3, KRT34, DHCR7, KCNG1, MT1M, NCOA7, RNF41, ATP10D, FADS2, NARS1, ZNF25, CCDC137, LACC1, POLR3E, SENP5, SLC7A11, TARS1, FTL, KIFC1, STC2, ERP29, HMGCR, RELB, HERPUD1, PATL1, RBMX, CDH2, LRIG1, TMEM97, STX16, TTC39C, MFHAS1, SLC25A6, ARL8A, ZNRF3, GNG2, NPAS2, DBF4, EPM2AIP1, GLB1, PYGB, NCK2, MAFK, FHL2, ACOX2, GLRB, AP1AR, FDFT1, GTSE1, KIAA0232, CDYL, EIF2D, RCHY1, PDE7B, PLXNA1, NDRG1, ETV5, GREM1, NUMA1, RANBP1, LATS2, ZFAND5, SERPINE1, FAR2, CSPG4, RPL12, SSX2IP, SGMS2, COL15A1, ZFP36L1, ASS1, TLE4, CDCA7L, SLC3A2, FAM180A, CCN1, KLF2, HK2, LSM8, UQCC5, CSTA, DUSP1, ID4, MOSPD2, AGTRAP, MTHFD1L, CCNB1, MTHFD2, CPT1B, GRIPAP1, IARS1, RPL4, SLC1A4, TMT1A, PPP2R5D, TUBE1, GCLM, RAPH1, MEIS3, STK24, UNKL, LONP1, TIPARP, GPT2, PXDC1, TSC22D3, UNC5B, TRIB3, NECAB3, PRNP, CPXM2, SAC3D1, MSC, CTPS2, CDK2, SLC20A2, MT2A, KAT2A, TRIM56, TGIF1, HYOU1, RAI14, ABLIM3, VASP, ANG, OSMR, POLR2A, RSL24D1, TTC17, FDPS, RPS6KA2, IGFBP4, LRRC42, PHF13, DTX2, DGKI, SGPL1, RRBP1, TSPAN13, ENDOG, FRMD6, DKK3, MID1IP1, PLCD3, KDM7A, PSAT1, ATAD1, RPL13A, PACS2, TMEM43, JPT1, CLMB, CENPC, UPP1, VLDLR, SLC38A1, HPCAL1, COX6C, H6PD, KLF7, SCHIP1, SCAMP4, SPATA20, BUB1, ARHGEF2, PTPRK, ATP9A, CDH13, AMIGO2, PTX3, SCD, HOXC6, EPRS1, CXCL3, CXCL1, RFNG, SYBU, ASNS, PCK2, ITGA6, PTTG1, NRGN, PRADC1, PLK3, TMEM255B, CSRNP1, PLXNA2, MGAT5, CCDC34, EPHB3, WDR5B, DKK1, GPC1, SIVA1, USP25, NIPA1, CELF2, MAFG, KLF13, YARS1, AIFM2, ID2, BIRC5, ABCC3

Column: mmc1.xlsx-Shared-387_common_elements_in_R_A_and_O
Caption: Supplemental Data
Genes (381): HOXC6, CDK2, WARS1, APOL6, TPBG, ASB1, AKR1C2, SSX2IP, RNF41, STX16, TARS1, GDF15, TMTC1, CENPE, CTDSPL, FDFT1, FAM107B, CEBPG, ACAT2, MAFF, NRGN, OSMR, RFNG, TERF2, LONP1, CPT1B, SARS1, SGPL1, ITPR3, OXTR, CCND1, UQCC5, MID1IP1, ATOH8, LY6K, BORCS6, CDKN2C, SYBU, ERP29, GHITM, ISOC2, RAI14, TMED4, PACS2, EFR3A, PDE7B, KLF11, CDCA3, GPRC5B, CDCA7L, KIAA0232, ANP32E, PSAT1, DDIT4, TTC39C, DLG1, TMEM267, TMT1A, SH3RF1, KIF20B, KRT34, FASN, IQCB1, TSPAN13, ATP10D, ADM2, CDH13, SAC3D1, BTF3L4, MTHFD1L, NEDD9, ABCC3, CXCL8, KIF20A, GPCPD1, SLC31A1, AMFR, GRIPAP1, RPL13A, SGK1, RGMB, GMPPB, RPL12, FOXO3, PGM2L1, CCDC9B, ARHGEF2, EIF2S2, GCLM, CPEB2, MMAB, PVR, PSPH, CPNE7, LARP6, LY96, SLC38A1, MT1E, CRELD2, TNFRSF11B, FAM180A, PPP2R5D, NCOA7, USP53, TMEM43, VDR, CENPW, AGAP1, JDP2, STOM, BUB1, NARS1, PKD2, KLF5, PCSK9, QSOX1, DUSP6, COL15A1, ATF4, GOLGA8A, NFE2L2, LATS2, NIPAL3, TUBB3, TLK1, TXNRD1, HBEGF, GDNF, MT1M, FTH1, IRX2, MT2A, MLEC, EIF4EBP1, NCK2, H2AX, TICAM1, MEIS3, RELB, KLF4, LAMC1, MAFG, MXI1, HK2, PPP1R2, ATAD1, UNKL, PCK2, ERFE, TMEM41B, HSPA5, BIRC5, XBP1, RCHY1, SLC7A5, ITGA6, DUSP14, FADS3, PTPRM, MAFK, KDM7A, HMGCR, SERPINE1, TMEM97, RAPH1, HLX, AKR1C1, SLC1A4, RSL24D1, JPT1, SMC1A, CLIP4, MOCOS, PSAP, LACC1, VLDLR, HMGN3, MKNK2, GCNT4, CTSB, FDPS, HERPUD1, SRXN1, DKK1, ABTB2, TTC17, MORN4, EBF1, U2AF2, TIMP1, NFIL3, CSRNP1, CKS2, MTHFD2, SENP5, PRNP, NGF, CDK2AP2, NTM, SDF2L1, FBLIM1, BHLHE40, PLXNA2, NUAK1, PEG10, APP, INSIG1, CLCF1, ENDOG, DCLK2, NFE2L1, SESN2, HMGCS1, ALYREF, TRIB3, GARS1, CXCL3, POU2F2, DHCR7, TRIM56, KIFC1, NDRG1, ETS1, NCAPH2, UPP1, ZNRF3, EXOSC6, PAWR, TBC1D8B, SFN, PLK2, TXN, PPIF, HOXC9, GNG2, PTX3, FTL, PTPRK, SLC20A2, SLC30A1, NPAS2, NIBAN1, HIPK2, AIFM2, SLC39A7, FLNB, RHOD, ZNF469, PLCD3, ZFAND3, ASNS, SMTN, ZNF25, CAMKK1, MCM5, SMAD6, NTF3, SLC25A6, DNASE2, TK1, SLC1A5, STK24, CEBPB, PTPN21, DEAF1, COL6A3, PFDN2, MSC, XYLT1, AGTRAP, AP1AR, CCDC34, PSRC1, CAMTA2, RBMX, IARS1, SUV39H1, ABLIM3, PYGB, PLXNA1, PTTG1, AKNA, MGAT5, ANG, PRADC1, SLC39A14, PLK3, SLC22A15, TRIB1, ETV5, AMIGO2, GPT2, FADS2, MFHAS1, LIG1, TUBE1, GTSE1, RPS6KA2, TOLLIP, PATL1, NSDHL, CENPM, MSMO1, LOXL2, SHMT2, SIAH2, PDGFA, TGIF1, SPATA20, EPM2AIP1, MYO1B, EPRS1, UNC5B, NUF2, NUPR1, DBI, NRM, EPHB3, HMGB3, EBP, NIPA1, KCNG1, ATP10A, CMTM4, OSCAR, TM6SF1, PGAP6, LONRF1, NCAPD2, MEX3C, DUSP1, FLNC, LSM8, TSC22D3, PMAIP1, SLC7A11, GRPEL2, SQLE, VAT1L, GOLGA8B, SLC3A2, CLMB, PXDC1, RANBP1, ATP9A, DGKH, ZFAND5, LITAF, KLF13, SBF1, MVD, SIVA1, YARS1, CDYL, UBASH3B, NNMT, ANKRD27, ALDH2, SH3RF2, RRBP1, MTRES1, GPC1, DKK3, KIF4A, VASP, CSTA, SGO2, TMEM59L, MXD1, STC2, ARL8A, LARS1, SCD, ZFP36L1, ID2, GMPPA, IER3, SLC41A1, LRRC4, SEL1L3, STK40

Column: mmc1.xlsx-Shared-Gene_symbol
Caption: Supplemental Data
Genes (379): CCDC9B, PACS2, SGPL1, TMT1A, ANG, IARS1, PDGFA, BUB1, RANBP1, LARS1, MEX3C, GRPEL2, SLC39A14, HMGCS1, ID2, GMPPB, NIPA1, TUBE1, MSMO1, LY96, ISOC2, NEDD9, LIG1, ZNF469, ABLIM3, PPIF, QSOX1, UQCC5, ETV5, GTSE1, GMPPA, IER3, PLXNA2, TMEM41B, KIFC1, APOL6, CDCA3, NRM, TRIB1, SH3RF2, HMGB3, LSM8, SGK1, SLC7A5, BHLHE40, TNFRSF11B, AKR1C2, OSCAR, ATP10A, LATS2, SLC20A2, MGAT5, RCHY1, NUAK1, CTDSPL, MAFG, HMGCR, SDF2L1, ZNRF3, MVD, NPAS2, KLF13, NARS1, CAMTA2, PMAIP1, NSDHL, WARS1, SLC3A2, SENP5, TIMP1, TARS1, ADM2, MTHFD1L, CLIP4, GNG2, ETS1, NGF, MLEC, HERPUD1, NFE2L2, KIF4A, TM6SF1, MYO1B, FDFT1, PGM2L1, NFE2L1, XBP1, NUF2, PSAT1, AMIGO2, CDYL, NRGN, CPEB2, EFR3A, NDRG1, TXNRD1, RBMX, MTHFD2, TMEM43, AIFM2, ATF4, PTTG1, ARL8A, PSPH, ATOH8, RRBP1, RPS6KA2, GPRC5B, TSC22D3, RELB, VAT1L, MKNK2, AGAP1, CDH13, FADS2, SESN2, NCAPD2, MORN4, HLX, SMTN, AKR1C1, NCAPH2, CLCF1, RNF41, FTL, SLC7A11, EPRS1, FOXO3, TOLLIP, ABTB2, GRIPAP1, PKD2, PFDN2, LRRC4, ZNF25, ANKRD27, TGIF1, ASNS, FAM107B, NTM, AKNA, STK24, SCD, COL6A3, PGAP6, SIVA1, DEAF1, MTRES1, VASP, SRXN1, FDPS, TSPAN13, EPM2AIP1, SBF1, SLC25A6, FADS3, DKK1, SYBU, CDK2AP2, PCSK9, RPL12, CTSB, TMEM97, EPHB3, LITAF, RPL13A, LAMC1, CLMB, MXD1, CRELD2, SUV39H1, PRADC1, PLK3, FLNC, LARP6, UNC5B, CMTM4, HSPA5, MT1E, SPATA20, STX16, ATAD1, ATP10D, MEIS3, SAC3D1, CCND1, KLF5, GPT2, EBF1, ATP9A, ASB1, ERFE, SLC41A1, PVR, CENPE, CPT1B, BORCS6, PCK2, TMTC1, ZFAND5, EIF2S2, TUBB3, CEBPG, DNASE2, HBEGF, TK1, MOCOS, CAMKK1, DLG1, PTX3, PLXNA1, NCOA7, LY6K, ACAT2, MAFF, PRNP, CSRNP1, DHCR7, MXI1, ZFAND3, H2AX, SLC22A15, ZFP36L1, AGTRAP, LONRF1, NNMT, SEL1L3, IRX2, APP, KIF20B, U2AF2, INSIG1, CCDC34, SGO2, SSX2IP, MMAB, SLC1A5, RAPH1, PATL1, CENPM, TBC1D8B, KDM7A, ARHGEF2, NIBAN1, RHOD, PSRC1, HOXC9, TLK1, CENPW, MCM5, NFIL3, SLC39A7, TTC39C, SLC31A1, ABCC3, MFHAS1, PEG10, RAI14, YARS1, POU2F2, UPP1, GDNF, SMC1A, PLK2, GCLM, CPNE7, XYLT1, MAFK, EBP, FTH1, FASN, PLCD3, PTPN21, HK2, CEBPB, GOLGA8A, FBLIM1, PSAP, LONP1, KRT34, SLC1A4, TRIM56, NIPAL3, JPT1, HMGN3, SERPINE1, ERP29, COL15A1, GHITM, PYGB, SIAH2, TICAM1, PTPRM, TRIB3, TMEM267, ALYREF, RSL24D1, VLDLR, RFNG, CDKN2C, DUSP6, ITGA6, CSTA, STC2, ALDH2, STOM, AP1AR, LACC1, VDR, CDCA7L, PDE7B, FLNB, DUSP14, KLF4, DBI, TERF2, DCLK2, USP53, MT2A, MID1IP1, EIF4EBP1, FAM180A, PPP1R2, SQLE, NCK2, CDK2, KIAA0232, ENDOG, TMEM59L, DUSP1, BTF3L4, SMAD6, DGKH, AMFR, PPP2R5D, EXOSC6, DKK3, CXCL3, PTPRK, DDIT4, KLF11, RGMB, GOLGA8B, HIPK2, MSC, GPC1, SH3RF1, GCNT4, JDP2, SLC38A1, LOXL2, UBASH3B, PAWR, UNKL, TMED4, HOXC6, KCNG1, OSMR, IQCB1, GPCPD1, TXN, TTC17, NUPR1, STK40, NTF3, MT1M, ITPR3, BIRC5, SFN, SLC30A1, GDF15, ANP32E, OXTR, CKS2, PXDC1, SHMT2, CXCL8, TPBG, KIF20A

Column: mmc1.xlsx-Shared_up-283_common_elements_in_Rup_Aup_and_Oup
Caption: Supplemental Data
Genes (280): ZFAND5, SGPL1, EIF4EBP1, MAFG, SLC38A1, SGK1, LONRF1, NARS1, KLF4, COL6A3, MTHFD1L, FLNC, HIPK2, GPCPD1, COL15A1, AMFR, LACC1, EFR3A, PLXNA1, PMAIP1, SYBU, DCLK2, RELB, GRPEL2, IQCB1, ITPR3, NIBAN1, BTF3L4, GHITM, DGKH, SLC22A15, CMTM4, NIPAL3, ITGA6, NTM, PAWR, STC2, PSPH, GDNF, TARS1, RPS6KA2, TLK1, CLMB, GOLGA8A, AP1AR, CEBPG, TUBE1, ERFE, DNASE2, XBP1, GOLGA8B, PPP1R2, CEBPB, PATL1, GDF15, ATP10A, ASNS, UNC5B, MTRES1, CLCF1, SH3RF1, CPT1B, ZNF25, YARS1, ADM2, IER3, AGTRAP, CPEB2, SLC31A1, ERP29, TM6SF1, LARS1, ATP9A, UQCC5, CCND1, ANKRD27, LSM8, SIAH2, TSC22D3, FOXO3, SLC3A2, GARS1, CXCL3, XYLT1, FADS3, TPBG, SESN2, NFIL3, PLK2, NCK2, TRIB1, CLIP4, TMED4, LATS2, TICAM1, ETS1, NEDD9, ATAD1, NFE2L1, EPRS1, APOL6, KCNG1, PKD2, TERF2, SLC1A4, POU2F2, MFHAS1, ARHGEF2, RPL12, CSRNP1, NTF3, NUAK1, QSOX1, NUPR1, CCDC9B, AGAP1, AKR1C2, SLC7A5, TGIF1, MOCOS, PACS2, SLC25A6, SLC41A1, SENP5, IARS1, TXNRD1, RHOD, MEIS3, KLF11, SPATA20, FBLIM1, ABLIM3, DDIT4, FLNB, TTC39C, MAFF, UPP1, EIF2S2, HK2, JDP2, TXN, VDR, DUSP1, GPC1, ZNF469, MID1IP1, AKR1C1, TOLLIP, ETV5, NCOA7, CPNE7, PCK2, CTDSPL, ZFAND3, PLK3, TRIB3, TTC17, RGMB, PTX3, CTSB, RPL13A, MORN4, PTPRM, NPAS2, NGF, FAM107B, MT1E, STK40, TNFRSF11B, DKK3, SLC7A11, ALDH2, NDRG1, MT1M, ASB1, LITAF, PLCD3, SEL1L3, KRT34, AIFM2, SLC39A14, TMEM267, LOXL2, HERPUD1, SERPINE1, KDM7A, STX16, SLC20A2, APP, DUSP14, DLG1, LAMC1, PSAT1, OSMR, UNKL, NIPA1, FTL, SARS1, LY96, MSC, NNMT, PGAP6, KIAA0232, FAM180A, RFNG, NFE2L2, TMEM59L, MGAT5, CXCL8, DEAF1, PSAP, ABCC3, ATF4, MYO1B, SHMT2, HLX, GCLM, BHLHE40, STK24, PDGFA, OSCAR, KLF5, MXI1, PPIF, RCHY1, FTH1, LARP6, ARL8A, DUSP6, SBF1, USP53, PYGB, CDYL, TRIM56, PLXNA2, GRIPAP1, PRNP, UBASH3B, CDH13, TMEM43, RNF41, VLDLR, AMIGO2, WARS1, CSTA, RAI14, VASP, MAFK, GCNT4, ATP10D, CAMTA2, SLC30A1, RAPH1, PTPN21, PXDC1, KLF13, MTHFD2, LONP1, CAMKK1, EXOSC6, MT2A, SRXN1, GPT2, MXD1, SLC1A5, PGM2L1, TIMP1, MKNK2, RSL24D1, PTPRK, HBEGF, PFDN2, ABTB2, AKNA, ZFP36L1, PVR, MEX3C, TMEM41B, ZNRF3, TMTC1

Column: mmc1.xlsx-Shared_up-Gene_symbol
Caption: Supplemental Data
Genes (278): KLF4, NIPAL3, CEBPG, ATF4, PVR, EPRS1, DUSP1, STK40, ITPR3, MYO1B, NARS1, MT1M, TMEM41B, DUSP14, CTDSPL, KRT34, LACC1, CMTM4, LONP1, JDP2, PYGB, CLMB, LARP6, RSL24D1, PLK3, SHMT2, NTM, GOLGA8A, TRIB1, TOLLIP, PDGFA, PFDN2, LAMC1, NIBAN1, CEBPB, AKR1C1, EFR3A, GRIPAP1, CCDC9B, FTH1, SLC38A1, CAMTA2, NFE2L2, ERFE, PKD2, LATS2, SGPL1, ZFAND5, NIPA1, SH3RF1, XYLT1, ARL8A, ADM2, VDR, AMFR, XBP1, KIAA0232, VLDLR, NGF, NTF3, NUAK1, MT2A, KCNG1, MTHFD2, MOCOS, NCOA7, MGAT5, ATP9A, POU2F2, TERF2, GPT2, RAI14, SLC22A15, SLC3A2, MTRES1, FLNB, FAM107B, CDH13, USP53, MORN4, ETV5, DKK3, CPNE7, MKNK2, DGKH, PLCD3, RPL12, CDYL, NCK2, EIF4EBP1, PSAT1, FADS3, SEL1L3, LSM8, PRNP, TMEM43, HLX, TMEM267, LONRF1, PPP1R2, CAMKK1, SGK1, MID1IP1, SLC25A6, MFHAS1, ZFAND3, PAWR, PLXNA2, CLCF1, TXN, PPIF, SBF1, AGAP1, PACS2, FTL, ZNRF3, PCK2, ATAD1, BHLHE40, APOL6, ABTB2, FOXO3, NUPR1, TICAM1, ATP10A, CCND1, PLXNA1, SYBU, ASNS, CPEB2, DDIT4, DUSP6, FAM180A, TGIF1, SLC39A14, IARS1, CXCL3, RNF41, LITAF, GDF15, RCHY1, CSTA, NDRG1, TTC17, DEAF1, WARS1, AP1AR, PXDC1, UNKL, GHITM, DNASE2, MXD1, NFIL3, RPS6KA2, TMED4, APP, TMTC1, AIFM2, FBLIM1, GOLGA8B, SLC30A1, SLC7A5, SIAH2, TIMP1, ZNF469, TSC22D3, NEDD9, TLK1, MTHFD1L, TRIM56, GCNT4, BTF3L4, VASP, GCLM, ZFP36L1, SENP5, LARS1, HBEGF, TARS1, OSMR, PTX3, ABCC3, ATP10D, IER3, KLF5, PTPRM, ABLIM3, MEX3C, RPL13A, TRIB3, UPP1, YARS1, KDM7A, SRXN1, PGM2L1, GPC1, CXCL8, IQCB1, CPT1B, EIF2S2, KLF11, RELB, PATL1, MEIS3, AKNA, TMEM59L, LOXL2, LY96, AMIGO2, TNFRSF11B, PLK2, ASB1, PMAIP1, HERPUD1, AGTRAP, CTSB, ARHGEF2, SLC41A1, MAFF, MAFK, UBASH3B, FLNC, SESN2, UNC5B, RFNG, PGAP6, CSRNP1, GPCPD1, ETS1, RHOD, SLC20A2, SLC1A4, AKR1C2, RGMB, MXI1, NFE2L1, ITGA6, PTPRK, CLIP4, ALDH2, MAFG, ERP29, STC2, HK2, QSOX1, PTPN21, GRPEL2, PSAP, STX16, COL6A3, TM6SF1, PSPH, NPAS2, GDNF, TUBE1, TPBG, DCLK2, NNMT, TTC39C, SERPINE1, SLC1A5, ZNF25, STK24, SLC7A11, TXNRD1, DLG1, COL15A1, HIPK2, MT1E, UQCC5, ANKRD27, EXOSC6, RAPH1, SPATA20, SLC31A1, OSCAR, KLF13, MSC

Column: mmc1.xlsx-Shared_down-101_common_elements_in_Rdown_Adown_and_Odown; mmc1.xlsx-Shared_down-Gene_symbol
Caption: Supplemental Data
Genes (98): FDFT1, NSDHL, ANP32E, TBC1D8B, NCAPD2, HMGN3, CDK2AP2, CENPW, INSIG1, ENDOG, KIF4A, HOXC9, ISOC2, MLEC, NUF2, RRBP1, EPM2AIP1, CCDC34, HOXC6, TSPAN13, GNG2, LRRC4, CDK2, SGO2, SDF2L1, PCSK9, SSX2IP, FASN, DHCR7, LY6K, KIF20B, SUV39H1, SMTN, U2AF2, EBF1, GTSE1, SQLE, SCD, IRX2, VAT1L, HMGCS1, PEG10, PPP2R5D, MSMO1, SAC3D1, CENPM, ATOH8, ALYREF, RBMX, KIF20A, CDKN2C, TMT1A, SLC39A7, CDCA3, ACAT2, HMGCR, PTTG1, DBI, FDPS, DKK1, SH3RF2, STOM, MMAB, JPT1, MCM5, SFN, BUB1, H2AX, BORCS6, FADS2, KIFC1, LIG1, GPRC5B, PRADC1, CRELD2, GMPPB, NRGN, SMAD6, NRM, TMEM97, SIVA1, EPHB3, EBP, ID2, TUBB3, RANBP1, TK1, GMPPA, BIRC5, SMC1A, CKS2, ANG, NCAPH2, CENPE, PDE7B, PSRC1, MVD, HMGB3
